Paper: PMC6480843
Gene lists read by software from the paper's tables and supplementary files (Rummagene). Names were converted to human gene symbols, whatever the organism studied; row order is not kept.

Column: 12886_2019_Article_1101.nxml--Unnamed_0
Caption: parameters including BCVA, CRT and lesion area at baseline. Interestingly, as shown in Table **2**  Correlations between the serum cytokines and BCVA, CRT, or lesion areaVariablesIL-2IL-10IL-15IL-17basic FGFGM-CSFVEGF
Genes (5): IL10 IL15 IL17A IL2 VEGFA
